Source: Rummagene, which extracts columns of genes from supplementary tables. Genes are given as human symbols even where the study used another organism, and not in the table's order.

Genes (5): FGF12 RETREG1 MUSK CASP9 SLCO3A1
Column: fcell-09-621018.nxml--Nearest_Gene
Caption: p < 10–6 of possible G × Smoking interaction and may warrant further exploration. **Table 2**  Markers exceeding the threshold for “suggestive” evidence (p < 10–6) in the 1 df test for G × E interaction from meta-analysis over GENEVA and POFC case–parent trios for all OFCFGF12MUSKSLCO3A1CASP9RETREG1

Paper: PMC8085423
